Paper: PMC12240782
Source: Rummagene, which extracts columns of genes from supplementary tables. Genes are given as human symbols even where the study used another organism, and not in the table's order.

Column: Table3.xlsx-Sheet1-E2F1
Genes (2013): A2M AADAT AAK1 ABAT ABCA8 ABCC4 ABHD12 ABHD3 ABHD8 ABI2 ABI3 ABI3BP ABL1 ABTB3 ACADM ACBD3 ACD ACKR3 ACMSD ACOT7 ACP3 ACSS2 ACTA2 ACTB ACTG2 ACTN4 ACVR1B ACYP1 ADAM12 ADAM19 ADAMTS1 ADAMTS2 ADAMTS5 ADAMTS6 ADAMTS8 ADARB1 ADCY3 ADD1 ADD3 ADGRA2 ADGRB1 ADGRG6 ADH1B ADIPOR2 ADIRF ADM AFF3 AFMID AGA AGGF1 AGO1 AGO3 AGO4 AGR2 AHNAK AHR AIMP2 AK1 AK5 AKAP12 AKR1B1 AKR1C1 AKR1C3 AKR7A2 AKT1 AKT3 ALDH1A1 ALDH1A3 ALDH1L2 ALDH3A2 ALDH7A1 ALDOC ALOX12 ALOX15 ALOX15B ALOX5 ALOX5AP ALOXE3 ALPK2 ANAPC1 ANAPC10 ANAPC11 ANAPC15 ANAPC16 ANAPC2 ANAPC4 ANAPC5 ANAPC7 ANG ANGPT1 ANGPTL2 ANGPTL4 ANKRD13A ANKRD28 ANKRD9 ANO1 ANO4 ANO6 ANP32B ANP32E ANPEP ANTXR1 ANXA1 ANXA11 ANXA2 ANXA3 ANXA5 ANXA6 AOPEP APAF1 APCDD1 APCDD1L APLP1 APOBEC3B APOBEC3G APOD APOL6 AQP3 AREG ARG2 ARHGAP1 ARHGAP18 ARHGAP28 ARHGAP5 ARHGEF10L ARID1A ARID5A ARL4A ARL4C ARL4D ARL6IP6 ARMC9 ARMCX2 ARNT2 ARPC1B ARRB1 AS3MT ASAH1 ASF1A ASNS ASPM ASS1 ATAD2 ATM ATOX1 ATP1B1 ATP2B1 ATP2B4 ATP5MC2 ATP5MC3 ATP5ME ATP5MF ATP5MG ATP5MJ ATP6V0E2 ATP8B1 ATR ATRX ATXN7L3B AURKB AXL B2M B3GALT2 BAALC BACE1 BACE2 BARD1 BAX BBC3 BBS2 BBS7 BBX BCL2 BCL2A1 BCL6 BCL7C BDKRB2 BEAN1 BEND6 BEX1 BEX3 BGN BID BIRC3 BIRC5 BKGD BLM BLVRB BMAL1 BMAL2 BMI1 BMP2 BMP4 BMP6 BMPER BMPR1A BNC2 BRAF BRCA2 BRD3OS BRI3BP BRIP1 BTG2 BTG3 BTN3A2 BTN3A3 BUB1 BUB1B C11orf96 C12orf75 C18orf54 C1QA C1QB C1QC C1QTNF2 C1R C1S C1orf21 C2CD5 C3 C4A C6orf136 C7 C9orf40 CA12 CA4 CABIN1 CACYBP CADM1 CALB1 CALD1 CALR CAMK2D CAMK2N1 CAMK2N2 CAMTA1 CAND2 CAPG CAPN5 CAPZB CARD10 CARHSP1 CASP3 CASP6 CASP8 CASP8AP2 CASP9 CAT CAV1 CAV2 CAVIN1 CAVIN3 CBR1 CBR3 CBS CBX2 CBX4 CBX5 CBX6 CBX8 CCAR1 CCBE1 CCDC71L CCDC80 CCDC85B CCL1 CCL13 CCL16 CCL2 CCL20 CCL24 CCL26 CCL27 CCL3 CCL4 CCL5 CCL7 CCL8 CCN1 CCN2 CCN4 CCNA1 CCNA2 CCNB1 CCNB1IP1 CCNB2 CCNB3 CCND1 CCND2 CCND3 CCNE1 CCNE2 CCNG1 CCNG2 CCR1 CCR2 CCR5 CD200 CD274 CD44 CD55 CD69 CD81 CD82 CD9 CD99 CDC16 CDC20 CDC23 CDC25A CDC25B CDC26 CDC27 CDC42BPA CDC42EP3 CDC42EP5 CDC6 CDC7 CDCA7 CDCA7L CDCA8 CDH6 CDK1 CDK2 CDK4 CDK5RAP2 CDK6 CDKN1A CDKN1B CDKN1C CDKN2A CDKN2B CDKN2C CDKN2D CDKN3 CDON CDT1 CDYL2 CEACAM5 CEACAM6 CEBPB CEBPZ CELF2 CEMIP CENPA CENPE CENPF CENPH CENPK CENPS CENPU CENPV CENPW CENPX CEP15 CEP19 CEP55 CEP57 CERS2 CERS4 CERS6 CFB CGAS CHAC2 CHEK1 CHEK2 CHI3L1 CHID1 CHML CHN1 CHST2 CISD2 CITED2 CKLF CKS2 CLDN11 CLDN4 CLDN5 CLDN7 CLEC2B CLEC3B CLGN CLIC3 CLIC4 CLIP1 CLIP3 CLK2 CLTB CLU CMBL CNKSR3 CNN1 CNN2 CNN3 CNRIP1 CNTN3 CNTNAP1 COL10A1 COL15A1 COL1A1 COL1A2 COL3A1 COL4A5 COL5A1 COL5A2 COL6A1 COL6A2 COL7A1 COMMD4 COMP COP1 COPS9 COPZ2 CORIN CORO1C COTL1 COX5B COX6B1 COX7A1 COX7C COXFA4L3 CPE CPM CPN1 CPNE2 CPXM2 CRABP2 CREB3L1 CREG1 CRIM1 CRIP1 CRIP2 CROT CRYAB CRYBG1 CSF1 CSF2 CSF2RB CSF3 CST1 CST2 CST4 CSTF3 CTC1 CTDSPL2 CTH CTHRC1 CTNNB1 CTSB CTSH CTSK CTSS CTSZ CUL5 CX3CL1 CXCL1 CXCL10 CXCL11 CXCL12 CXCL14 CXCL16 CXCL17 CXCL2 CXCL3 CXCL5 CXCL6 CXCL8 CXCR2 CXCR6 CXXC5 CYB5A CYB5R2 CYBRD1 CYCS CYFIP2 CYGB CYP1B1 CYP26B1 CYP3A5 CYP3A7 CYP4F8 CYSLTR1 DAB2 DAGLB DBF4 DCBLD1 DCK DCLK1 DCN DCT DCTN3 DDB2 DDIT4 DDX24 DDX54 DDX60 DECR1 DEFB106A DEGS1 DEK DENND1B DENND2B DEPDC1 DEPP1 DERA DERL1 DGAT2 DHCR24 DHFR DHRS3 DHRSX DIABLO DIAPH3 DIO2 DIP2C DIPK1A DIRAS3 DKK1 DNAJA3 DNAJC1 DNAJC18 DNAJC9 DNM1 DOCK10 DOK5 DONSON DPEP1 DPEP2 DPF3 DPT DPYSL3 DSC2 DSN1 DTL DTX3L DUSP5 DUT DYNC1H1 DYNC2I2 E2F2 E2F3 E2F4 ECM1 ECRG4 EDN1 EDNRA EED EEF1E1 EFCAB14 EFEMP1 EFEMP2 EFS EGF EGFR EGR1 EGR3 EHD1 EHD2 EHD3 EHF EHMT1 EHMT2 EI24 EIF2AK1 EIF2AK4 EIF2B3 EIF2S2 EIF3CL EIF4EBP1 ELAVL1 ELF3 ELN ELOB ELOVL2 ELOVL5 ELP5 EMP1 EMP2 EMP3 ENC1 ENO1 ENO2 ENOSF1 EP400 EPB41L2 EPG5 EPHA4 EPHB2 EPHX2 ERAP2 ERCC1 EREG ERF ERGIC1 ERRFI1 ESM1 ETS1 ETS2 EVA1A EVL EXOG EXOSC8 EXOSC9 EXT1 EZH2 EZR F2RL1 F3 FABP3 FABP5 FADS1 FADS2 FAF2 FAH FAM114A1 FAM171B FANCG FANCI FAP FARP1 FAS FBL FBLN1 FBN1 FBN2 FBXO11 FBXO21 FBXO32 FBXO4 FBXO45 FBXO5 FCGR2A FCGR2B FCRL5 FDFT1 FEN1 FERMT1 FEZ1 FGD6 FGF1 FGF2 FGF7 FH FHIT FHL2 FHOD3 FIGNL1 FILIP1L FKBP11 FKBP9 FLNA FLOT1 FLT1 FMC1 FMO2 FMO3 FMOD FN1 FNDC1 FOS FOSL2 FOXC2 FOXD1 FOXF2 FOXL1 FOXM1 FOXO1 FOXQ1 FRMD4A FRMD5 FRS3 FRY FRZB FUT8 FZD1 FZD2 FZD7 FZR1 G0S2 G6PD GABBR2 GABRB1 GADD45A GADD45B GADD45G GAL GALNT10 GALNT15 GALNT5 GALNT6 GAPDH GARS1 GAS2L3 GAS6 GASK1B GATA6 GBA1 GBP1 GBP2 GBP3 GBX2 GCH1 GCLM GDF15 GDF5 GDNF GEM GFAP GFPT2 GGT1 GGT5 GHITM GINS1 GINS2 GJB2 GJC1 GK GLB1 GLCCI1 GLIS3 GLUL GMDS GMFG GMNN GMPS GNAI1 GNAI2 GNAO1 GNAQ GNAS GNB1 GNG2 GNS GON7 GOT1 GOT2 GPC1 GPC6 GPD2 GPM6B GPNMB GPR35 GPRC5A GPRC5B GPX1 GPX4 GRP GSAP GSN GSTA1 GSTM1 GSTP1 GSTT1 GTF2E1 GTPBP10 GTSE1 GUK1 GUSB GXYLT1 GZMK H1-0 H1-1 H1-2 H1-3 H1-4 H1-5 H2AB1 H2AC14 H2AC16 H2AC18 H2AC19 H2AC20 H2AC4 H2AC6 H2AC7 H2AC8 H2AJ H2AX H2AZ1 H2AZ2 H2BC1 H2BC10 H2BC11 H2BC12 H2BC12L H2BC13 H2BC14 H2BC15 H2BC17 H2BC21 H2BC26 H2BC3 H2BC4 H2BC5 H2BC6 H2BC7 H2BC8 H2BC9 H3-3A H3-3B H3-4 H3C1 H3C10 H3C11 H3C12 H3C13 H3C14 H3C15 H3C2 H3C3 H3C4 H3C6 H3C7 H3C8 H4C1 H4C11 H4C12 H4C13 H4C14 H4C15 H4C16 H4C2 H4C3 H4C4 H4C5 H4C6 H4C8 H4C9 HAAO HACD3 HACD4 HADH HAS2 HAT1 HAUS1 HAUS2 HBA1 HBD HBG1 HBG2 HBS1L HCFC1R1 HCST HDGFL3 HEATR9 HEG1 HELLS HERC4 HERC5 HERC6 HEY1 HGF HHEX HIC1 HIP1 HIPK2 HIRA HIVEP3 HK1 HLA-B HLA-G HMGA1 HMGA2 HMGB1 HMGN1 HMGN2 HMMR HOXB5 HPGD HPGDS HPRT1 HPS5 HPSE HRAS HSD17B2 HSP90AA1 HSPA2 HSPA4L HSPB1 HSPB6 HSPG2 HTATIP2 HTRA1 ICA1 ICAM1 ICAM3 ID1 ID2 IDH2 IDO1 IDO2 IFI16 IFI44 IFI44L IFI6 IFIT1 IFIT2 IFIT3 IFITM1 IFITM2 IFITM3 IFNB1 IFNG IFNGR2 IFT25 IFT80 IGF1 IGF1R IGF2 IGF2R IGFBP1 IGFBP2 IGFBP3 IGFBP4 IGFBP5 IGFBP6 IGFBP7 IGSF3 IL10 IL11 IL12RB2 IL13 IL15 IL17A IL17RA IL17RC IL17RD IL18 IL1A IL1B IL1R2 IL1RN IL2 IL24 IL27RA IL32 IL33 IL37 IL6 IL6ST IL7 IMPA2 ING1 ING2 INHA INHBA INHBE IQGAP2 IQGAP3 IRAG1 IRF5 IRF7 IRF9 ISG15 ISG20 ISLR ITGA2 ITGA4 ITGA5 ITGA6 ITGB3BP ITGB5 ITGBL1 ITPKA ITPRIPL2 IVNS1ABP JADE1 JAM2 JARID2 JAZF1 JCHAIN JDP2 JPT1 JUN KANK2 KAT5 KAT6A KCNG1 KCNH2 KCNK2 KCNMA1 KCNMB2 KCNN2 KCP KCTD12 KCTD16 KDELR3 KDM1B KDM6B KDSR KIAA0930 KIF11 KIF14 KIF20A KIF20B KIF23 KIF2C KIF4A KIFC1 KIR2DL4 KITLG KLF5 KLF7 KLHL7 KLRC1 KMO KNL1 KPNB1 KRAS KRT13 KRT16 KRT17 KRT18 KRT34 KRT6A KRT6B KRT7 KRTAP1-5 KRTAP2-3 KYAT3 KYNU LACTB LAMA1 LAMA4 LANCL1 LAPTM5 LARP6 LBH LCAT LCN2 LCP1 LDB2 LDHA LGALS3 LGALS3BP LHFPL2 LHFPL6 LIF LIMD1 LIMS2 LIN54 LIN7A LIPA LITAF LLPH LMCD1 LMNA LMNB1 LMO7 LMOD1 LOC122539214 LOX LOXL1 LOXL2 LOXL4 LPP LRATD1 LRFN5 LRIG1 LRP11 LRRC15 LRRC17 LRRC32 LSAMP LSM2 LSM7 LTA4H LTBP2 LTC4S LUM LUZP1 LXN LY6D LY6E LYPD3 LYZ MAB21L2 MACROH2A1 MAF MAGEA2 MAGEA2B MAGEF1 MAL2 MALL MAMLD1 MAN1C1 MAP1A MAP1B MAP1LC3B MAP2K1 MAP2K3 MAP2K4 MAP2K6 MAP2K7 MAP3K3 MAP3K5 MAP3K7CL MAP4 MAP4K4 MAPK1 MAPK10 MAPK11 MAPK14 MAPK3 MAPK7 MAPK8 MAPK9 MAPKAPK2 MAPKAPK3 MAPKAPK5 MARCKS MAST2 MATCAP1 MATN2 MBD4 MCM2 MCM3 MCM4 MCM5 MCM6 MCM7 MCMBP MCUB MCUR1 MDFI MDH1 MDH2 MDK MDM2 MDM4 ME1 ME2 MEA1 MECOM MEDAG MEIS2 MELK MEST MFAP4 MFGE8 MGARP MGST1 MIB1 MIF MINDY2 MINK1 MKI67 MKX MLH1 MLLT6 MLPH MMD MME MMP1 MMP10 MMP12 MMP13 MMP14 MMP2 MMP24OS MMP3 MMP7 MMP9 MN1 MNT MORC3 MOV10 MOXD1 MPEG1 MPRIP MRE11 MRGPRF MRI1 MRPS6 MSH2 MSH6 MSN MSRB3 MT1E MT1F MT1H MT1X MT2A MTCL1 MTHFD1 MTHFD2 MTHFD2L MTOR MTR MTREX MTSS1 MTUS1 MUC4 MVP MX1 MXRA5 MYC MYH10 MYH9 MYL9 MYLK MYOF MZT1 NAA10 NAB1 NALCN NAMPT NAP1L1 NAP1L4 NASP NAT2 NAV1 NAV2 NAV3 NBN NCAPG2 NDN NDRG1 NDUFA1 NDUFA3 NDUFB1 NDUFB11 NDUFB2 NDUFB4 NEK2 NEK4 NEK6 NELFA NES NET1 NETO2 NF1 NFASC NFE2L3 NFIB NFIX NFKB1 NFKBIZ NFXL1 NFYB NIBAN1 NICOL1 NINJ1 NIPAL3 NIPSNAP3A NLRP1 NME2 NME7 NMI NMNAT2 NMT2 NNMT NOL4L NOL9 NOS1 NOTCH2 NPC2 NPIPB13 NPM1 NPTX1 NQO2 NR2F2 NR3C2 NREP NRG1 NRGN NRIP1 NRP1 NRXN3 NSD2 NSD3 NSMCE2 NSMCE4A NT5DC2 NTN4 NUAK1 NUCB2 NUCKS1 NUDT21 NUDT7 NUF2 NUP62 NUP85 NUPR1 NUSAP1 NXN OASL ODC1 OLFML2A OLFML3 OLR1 OPA1 OPN3 OPTN OR1E1 OSBPL1A OSBPL3 OSBPL8 OSMR OST4 OXCT1 OXR1 OXTR PAICS PAK1 PALLD PAPPA PAPSS2 PAQR5 PARP1 PARP9 PAWR PBK PBOV1 PCDH7 PCK2 PCLAF PCNA PCOLCE PCSK6 PDE5A PDGFD PDGFRL PDHA1 PDK1 PDLIM1 PDLIM3 PDLIM7 PDP1 PDP2 PDPN PDZK1 PDZK1IP1 PEA15 PEAR1 PECAM1 PELI1 PER3 PERP PET100 PGAP1 PGF PGK1 PGM5 PHC1 PHC2 PHC3 PHF19 PHGDH PI3 PI4K2B PIANP PIDD1 PIGF PIK3R2 PIK3R3 PITPNC1 PITX1 PKIB PKM PLA2G4A PLA2R1 PLAGL1 PLAT PLAU PLAUR PLCB1 PLEK2 PLEKHA7 PLEKHG2 PLEKHG4 PLIN3 PLK2 PLK4 PLOD2 PLPP3 PLPPR4 PLSCR1 PLTP PMAIP1 PML PMP22 PMS1 PNPT1 POGLUT3 POLD3 POLE2 POLE4 POLR2L POSTN POT1 POU2F2 PPARG PPBP PPIG PPIL3 PPL PPM1D PPM1M PPP2CA PRAG1 PRC1 PRDX6 PRELP PREX1 PRICKLE1 PRIM1 PRIM2 PRKAA1 PRKAG2 PRKCA PRKCB PRKCD PRKD3 PRKDC PRMT6 PRPS1 PRPS2 PRR11 PRRC2C PRRT2 PRRX1 PRSS12 PRSS22 PRSS23 PRSS3 PRSS35 PRTFDC1 PRXL2A PRXL2B PSAT1 PSCA PSD PSG1 PSG4 PSG5 PSIP1 PSMB8 PSMB9 PSMC3IP PSMD11 PSME2 PSPH PSTPIP2 PTBP1 PTCH1 PTEN PTGDR PTGDR2 PTGDS PTGER1 PTGER2 PTGER3 PTGER4 PTGES PTGES2 PTGES3 PTGFR PTGIR PTGIS PTGR2 PTGS1 PTGS2 PTK7 PTMA PTN PTP4A2 PTTG1 PTX3 PXK PXN PYGL QPCT QPRT QTRT1 RAB13 RAB27A RAB27B RAB31 RAB38 RAB3B RAB40B RAB5B RABAC1 RABGAP1L RABGGTA RAC1 RACGAP1 RAD50 RAD51AP1 RAD51D RALGPS2 RANBP1 RAP1GDS1 RAPGEF4 RARRES1 RASA3 RASD1 RASL12 RASSF2 RASSF3 RASSF4 RB1 RBBP4 RBBP7 RBBP8 RBCK1 RBIS RBL1 RBL2 RBM39 RBMS3 RBMX RBP1 RCHY1 RDH10 RELA RELN RFC2 RFC4 RFLNB RFTN2 RFWD3 RGL2 RGMB RGS10 RGS17 RGS4 RGS5 RHBDL2 RHOB RHOBTB3 RHOF RHOJ RIF1 RILPL2 RING1 RIPK2 RMI1 RNASEH2A RNASET2 RNF115 RNF128 RNF138 RNF145 RNF150 RNF168 RNF2 RNF213 ROMO1 ROR1 RPA1 RPA3 RPL22L1 RPL36A RPL36AL RPL38 RPP38 RPRM RPS21 RPS27A RPS28 RPS4Y1 RPS6KA1 RPS6KA2 RPS6KA3 RPS6KA5 RRAS RRAS2 RRM1 RRM2 RRM2B RSAD2 RSBN1L RSL1D1 RTL8C RUMY3 RUNX1T1 RWDD1 S100A10 S100A11 S100A4 S100A6 S100A7 S100A8 S100A9 S100P S100PBP S1PR1 S1PR2 S1PR3 S1PR5 SAA1 SAC3D1 SAMD9L SAMHD1 SANBR SARS1 SAT1 SCAMP4 SCARA3 SCD SCG5 SCMH1 SCN7A SCN9A SCUBE3 SDC3 SDC4 SDHAF4 SDR42E1 SEC62 SEL1L3 SELPLG SEMA3C SEMA3F SEMA4B SERPINA1 SERPINA9 SERPINB1 SERPINB2 SERPINB3 SERPINB4 SERPINB5 SERPINB7 SERPINB8 SERPINE1 SERPINE2 SERPINF1 SERPING1 SERPINH1 SESN1 SESN2 SESN3 SESTD1 SF3B1 SFN SFR1 SFRP1 SGCD SGK1 SGMS2 SGO2 SGPP1 SH3BGRL3 SH3BP4 SH3PXD2B SHISA5 SHMT2 SHROOM2 SIAH1 SIM2 SIMC1 SIPA1L2 SIRT1 SIRT2 SIRT3 SIRT5 SIRT6 SIX1 SKA2 SKP2 SLAMF8 SLBP SLC12A8 SLC14A1 SLC1A4 SLC20A1 SLC25A36 SLC25A37 SLC25A40 SLC27A3 SLC2A1 SLC2A4 SLC2A4RG SLC38A11 SLC38A2 SLC39A8 SLC43A3 SLC4A4 SLC5A3 SLC66A3 SLC67A1 SLC6A8 SLC7A1 SLC7A14 SLC7A2 SLC7A5 SLC9A7 SLCO2A1 SLCO4A1 SLFN11 SLIT2 SLIT3 SLPI SMAD3 SMAD5 SMAGP SMARCC1 SMC1A SMC2 SMC3 SMC4 SMC5 SMC6 SMOC1 SMPD1 SMPD3 SMURF2 SNCA SNN SNRNP25 SNRPB SNRPE SNRPG SNTB2 SNX7 SNX9 SOD1 SON SOX11 SOX17 SOX4 SP1 SP100 SPAG5 SPARC SPATA18 SPATS2L SPDL1 SPECC1 SPEN SPHK1 SPI1 SPIN4 SPOCD1 SPOCK1 SPP1 SPRR1B SPRR2A SPRR2D SPRR3 SPTBN1 SPTLC1 SPX SRD5A1 SRD5A3 SRF SRGAP2 SRGAP2B SRI SRRM2 SSPN SSRP1 ST3GAL1 STAT1 STAT3 STC2 STEAP1 STEAP3 STING1 STK17A STMN3 STXBP6 SULF1 SULF2 SULT2B1 SUPT16H SUZ12 SVOP SYNC SYNE2 SYNE3 SYNJ2 SYNPO SYNPO2 SYT1 SYTL2 TAC3 TACSTD2 TAGLN TAGLN3 TAPBP TBCB TBL1XR1 TBX2 TBX3 TBXA2R TBXAS1 TCEA3 TCEAL3 TCEAL7 TCF4 TCIRG1 TENM4 TENT5C TEP1 TERF1 TERF2 TERF2IP TERT TES TEX30 TFAM TFAP2A TFAP4 TFDP1 TFDP2 TFRC TGFB1I1 TGFB2 TGFBR2 TGIF1 TGM2 THBD THBS1 THBS2 THBS4 THRAP3 THSD4 THY1 TICAM2 TIFA TIMELESS TIMP2 TINF2 TIPIN TJP2 TK1 TLN1 TLR4 TM6SF1 TMED10 TMED4 TMEM106C TMEM107 TMEM132A TMEM171 TMEM176A TMEM200B TMEM258 TMEM35A TMEM47 TMEM54 TMEM97 TMPO TMSB15A TMT1A TMTC1 TMTC2 TNF TNFAIP2 TNFAIP3 TNFAIP8 TNFRSF10B TNFRSF10C TNFRSF11B TNFRSF19 TNFRSF1A TNFRSF1B TNFSF15 TNFSF4 TNIK TNKS TNP1 TNRC6A TNRC6B TNRC6C TNS3 TOMM7 TOP1 TOP2A TOP2B TOX TP53 TP53AIP1 TP53I3 TP63 TP73 TPM1 TPM2 TPR TPX2 TRAM2 TRAPPC1 TREM1 TRIB2 TRIB3 TRIM14 TRIM28 TRIM56 TRIOBP TRMT5 TRNP1 TRPC1 TRPV2 TSC2 TSC22D1 TSHZ1 TSLP TSPAN1 TSPAN12 TSPAN5 TSPO TSPYL5 TTC3 TTK TUBA1A TUBA1B TUBA1C TUBB TUBB2A TUBB2B TUBB4B TUBB6 TUBG1 TUBGCP2 TWIST1 TXN TXNIP TYMS UACA UBA52 UBB UBC UBE2C UBE2D1 UBE2E1 UBE2L6 UBE2S UBE2T UBE2V1 UBN1 UBR7 UCHL1 UGCG UHRF1 ULK3 UQCC2 UQCR11 UQCRFS1 UQCRQ USF2 USP1 USP44 USP53 USP6 UTRN VAMP3 VAMP8 VASH1 VAT1 VAT1L VCAM1 VCAN VEGFA VEGFC VENTX VGF VGLL3 VIM VNN1 VPS18 VPS26B VRK2 VSIR VWA5A VWF WARS1 WASHC3 WASL WDFY2 WDHD1 WDR1 WDR41 WDR54 WDR76 WEE1 WFDC1 WFDC2 WNT1 WNT16 WNT2 WNT5B WRN WWOX WWTR1 XAF1 XRCC5 XRCC6 XYLT1 YBX1 YPEL3 YY1 ZBTB38 ZDHHC6 ZEB1 ZFP36L2 ZFY ZG16B ZKSCAN3 ZMAT3 ZMIZ1 ZMPSTE24 ZNF22 ZNF277 ZNF367 ZNF469 ZNF703 ZNF827 ZNF83 ZNF846 ZYX
